Paper: PMC11491504
Gene lists read by software from the paper's tables and supplementary files (Rummagene). Names were converted to human gene symbols, whatever the organism studied; row order is not kept.

Column: JCTH-12-845-s004.xls-UpstreamRegulatorAnalysis-Upstream_Regulator
Genes (168): ZC3H10 YARS2 FUS ACLY IFNG MYCN ETV3 LIF FMR1 CPT1B SIGLEC8 ATG5 NSD3 UCP1 CD28 FOXO1 PNPT1 E2F3 LARP1 SP3 STAT1 RORC NFYA RNASEH2B POLR2M SSRP1 IL33 IFNL1 PPARA RPSA STAG2 ALB ILF3 ALKBH7 NLRC5 MAPK1 RB1 CD24 HAX1 KDM1A CRTC2 FBXO32 CREB3L2 NR3C1 PTCD1 SIRT6 SIAH2 NRF1 SENP3 DEK KLF15 RHOA MXD1 FLVCR1 LASP1 XBP1 NQO1 NFYB ATP2A1 MSTN MPST MALSU1 FADD BRD2 IL2 HRG CAB39L BACH1 HEMK2 HSD17B4 ETV6 EGFR SOAT1 PRNP MRPL12 JMJD6 ZEB1 SIRT3 TFRC LRP1 IDH1 TRPM8 ISG15 DYRK1B EGR1 IRGM BMI1 SLC27A2 STK11 SLCO1C1 SRF MTM1 CMTM3 CDK6 PITX2 GFM2 MYC USP8 ANLN TLCD3A PHGDH CD40 EPHA4 NR1H2 TRIB1 IRF1 TRAPPC1 RNF181 SPI1 TSPO EHHADH SMARCA4 DAP3 MLXIPL CLPB RICTOR TRIM24 SEL1L IRF7 SLC2A3 RPS15 PLCB1 TGFBR2 DDX5 RAB1B IFNB1 COL6A1 PPOX TWNK MOGAT1 FLT1 STING1 ELF4 PSMD4 TREX1 BANF1 FBXW7 PYCR1 NSUN3 PNPLA2 FOXC1 CD38 TGM2 ACSS2 CTNNB1 IL27 ALKBH1 EIF6 ZC4H2 RGS2 KIF18B FNIP1 RHOJ IKZF1 PTPRR KDM5A TEAD1 KMT2D AIFM1 FGFR1 NUPR1 RABGEF1 MYCL IGF1R UBAP1 MACROH2A1 IFRD1 AR
